Paper: PMC7264751
Gene lists read by software from the paper's tables and supplementary files (Rummagene). Names were converted to human gene symbols, whatever the organism studied; row order is not kept.

Column: main.nxml--Unnamed_0
Caption: pCR group, 35 in the No-pCR group and 41 in the residual BC samples (**Table 2**)  Number and type of detected mutations in the breast cancer biopsy and residual diseaseMutationsNumberTypeTP53PIK3CAMETKRASSMAD4NOTCH1FGFR3ERBB2/4PTENDDR2ALKBRAFSTK11NRASEGFRAKT1
Genes (15): STK11, FGFR3, ALK, SMAD4, PTEN, AKT1, MET, NOTCH1, EGFR, NRAS, DDR2, BRAF, TP53, PIK3CA, KRAS
